Paper: PMC12354614
Source: Rummagene, which extracts columns of genes from supplementary tables. Genes are given as human symbols even where the study used another organism, and not in the table's order.

Column: DataSheet1.docx-4-No
Genes (8): SLC25A5 F9 ATP5PF F2 F7 F8 F3 F5
